Paper: PMC8474626
Source: Rummagene, which extracts columns of genes from supplementary tables. Genes are given as human symbols even where the study used another organism, and not in the table's order.

Column: main.nxml--Parameter
Caption: **Table 5**  Outcome measurements sorted by age of outcome assessmentIL-1αPre-weaningPost-weaningIL-1βIL-2IL-4IL-5IL-6IL-10IL-12 (p40)IL-13IL-17IFN-γTNF-αMCP-1MIP-1αRANTESGM-CSFCXCL1
Genes (10): CCL2, CCL5, CXCL1, IL10, IL13, IL17A, IL2, IL4, IL5, IL6
